Paper: PMC10723222
Source: Rummagene, which extracts columns of genes from supplementary tables. Genes are given as human symbols even where the study used another organism, and not in the table's order.

Column: iovs-64-15-16_s006.xls-DOE20227411_DOE2022395_all_inde-gene
Caption: confirming an identical source of the tumor and SHNPH-SeC cells (Supplementary Table S5 and **S6**)  Supplement 6
Genes (852): AADAT AARS2 ABCA1 ABCA2 ABCB10 ABHD12B ABL1 ACACA ACSL6 ACTG1 ACTN2 ACTR3C ACTRT2 ADAD2 ADAM28 ADAM8 ADAMTS19 ADAMTS3 ADAMTSL1 ADCK5 ADGRG4 ADRA2B ADTRP AFAP1L2 AGAP1 AGFG1 AK5 AK7 AK9 AKAP12 AKNAD1 ALDH3B1 ALG8 ALG9 ALLC ALMS1 AMBRA1 ANKRD18A ANKRD26 ANKRD36 ANKRD36C ANLN ANO10 ANO6 ANP32A ANP32E ANTXRL ANXA5 AOAH AP1AR AQR ARAP2 ARHGAP4 ARHGAP9 ARHGEF40 ARK2N ARL14EP ARL5A ARMC9 ARMH4 ARNT ART5 ASAH1 ASAH2B ASCC3 ASMTL ASPH ATF7IP ATF7IP2 ATG9A ATG9B ATL3 ATP2B1 ATP5MC1 ATP6V0E1 ATP8A1 ATRNL1 AURKC B3GAT3 B3GNT6 BAG6 BANK1 BBX BCAS3 BCL2A1 BEST1 BORA BRD7 BRD8 BST1 BST2 BTF3 C11orf97 C14orf180 C17orf100 C19orf33 C1QBP C1QTNF9B C2orf81 C3orf38 C3orf52 C6orf89 CACNA1B CACNA2D4 CACNB2 CAMKK2 CAP1 CAPN8 CASP2 CASP7 CCDC15 CCDC33 CCDC66 CCNL1 CCNQ CCNT1 CCT4 CD163L1 CD177 CD207 CD4 CD86 CD8A CDCA5 CDK11A CDKL3 CDSN CEACAM20 CELA1 CENPV CEP128 CEP290 CEP295 CEP43 CFAP221 CFAP251 CFAP54 CHD1L CHIT1 CHORDC1 CHRFAM7A CHRNA2 CHRNA3 CHRNE CHST11 CIB1 CIZ1 CLCA4 CLCNKA CLCNKB CLEC9A CLPP CLTCL1 CMC2 CNDP1 CNOT1 CNOT6L CNOT7 CNPY1 CNTLN CNTNAP2 CNTNAP4 COA5 COG6 COL10A1 COL11A1 COL11A2 COL18A1 COL23A1 COL24A1 COL26A1 COL4A4 COL4A5 COL5A2 COL5A3 COL7A1 COMMD10 COQ7 COX4I1 CPNE4 CPNE5 CPNE8 CPSF6 CPXM2 CR1L CREB3L1 CREBBP CRYBG3 CSNK2A1 CSRP2 CTDP1 CTSH CTSO CTU2 CUL2 CUX1 CWC15 CYFIP2 CYP2C8 CYP4B1 CYP4F2 CYP4Z1 CYTIP DCAF7 DCAF8 DCHS1 DCHS2 DCK DCP1B DDHD1 DDX20 DDX55 DEFB127 DENND2D DENND5B DGKK DHDH DHX37 DIO2 DIXDC1 DLG2 DLG5 DMKN DMRTB1 DNAH7 DNAH8 DNAI3 DNHD1 DNMT3B DOK3 DOP1A DPF3 DPH6 DPPA3 DRC11 DRC8 DRICH1 DYNC1LI1 DZIP3 EBLN2 EDEM3 EI24 EIF2AK2 EIF2AK3 EIF4B ELMO1 EMC8 EMCN EMG1 ENTR1 EOMES EPG5 EPSTI1 ERI1 ERICH6B ESCO1 EVPLL EXO5 EXOC6B EYS FAM13B FAM174B FAM20C FAM228B FAM90A1 FBXL20 FBXL6 FBXO11 FCRL2 FCRL5 FDFT1 FHIP1A FIG4 FLYWCH1 FMN2 FOXC1 FOXD2 FOXF2 FRG1 FRMD3 FSTL5 FUS FXR1 FZD1 GALC GARIN5B GAS2L1 GATB GBA2 GBGT1 GBP6 GBP7 GCA GCSAML GDPD4 GFPT1 GLIPR1L2 GLMN GNAQ GNB1L GNRH2 GOLGA6L2 GOLGA6L6 GPAT3 GPATCH4 GPHB5 GPR107 GPRIN1 GPRIN2 GPX1 GRAMD1C GREB1L GRIA3 GRIFIN GRIN2C GRIP2 GSDMC GTF2H2C GTPBP10 GUCY1A2 GUCY2C HACE1 HAUS7 HAVCR1 HBG1 HCLS1 HEY2 HID1 HLA-B HLA-C HLA-DQB2 HLA-DRB1 HLA-DRB5 HMCN2 HMG20B HMGA1 HOOK1 HOOK3 HORMAD1 HOXD9 HP1BP3 HPS3 HSD17B13 HSH2D HSP90AA1 HSPBP1 HTR4 IDH1 IFIT5 IFNAR2 IFT52 IFT88 IL17RB INF2 INTS1 INTS4 IQSEC1 IRAK1BP1 ISCA1 ISCU ITGB6 ITIH5 ITIH6 ITPRID1 JAKMIP3 JMJD1C KCNH1 KCNH5 KCNJ12 KCNN2 KCP KIAA1143 KIF13B KIF2A KIZ KLRF1 KMT2C KMT5B KRABD3 KRT10 KRT12 KRT24 KRT38 KRT4 KRT7 KRT71 KRTAP10-10 KRTAP19-6 KRTAP4-8 KRTAP4-9 KRTAP5-7 KRTAP5-8 KRTAP9-9 L3MBTL4 LAMB3 LARP1B LCE4A LDHB LILRB3 LILRB4 LIMA1 LIMD1 LNP1 LOC102723407 LOC102724971 LORICRIN LRCH1 LRIG2 LRP1B LRRC49 LSP1 LTF LURAP1L LYSMD3 LYZL1 MAD2L1BP MAFA MAL2 MAML3 MAN1A1 MAN2A1 MAN2C1 MANEA MAP1LC3B2 MAP2K3 MAP3K14 MAP7 MAPK14 MAPK8IP2 MARK3 MCUR1 ME1 MEIOSIN MEX3C MFSD11 MICU1 MICU3 MLXIP MMP10 MMP12 MMP26 MMP28 MMP8 MMS19 MOSMO MRPL18 MRPL39 MS4A14 MSH3 MSH4 MSH6 MTMR10 MUC12 MUC13 MUC16 MUC19 MUC3A MUC4 MUC5AC MUC5B MXI1 MYCT1 MYH15 MYH7B MYO15B MYO1A MYO5A MYO5B MYO6 MYO7B MYOM1 NAGPA NALCN NATD1 NAV3 NBPF9 NCOR2 NCR1 NDUFAF6 NDUFS4 NEB NEBL NEFH NEFL NFAT5 NFKBIZ NFX1 NINL NKAIN2 NLRC3 NOL10 NOTCH2 NOTCH2NLA NOX1 NOX4 NPEPPS NPIPB2 NPLOC4 NPRL3 NR1H2 NR2E3 NRAP NRDE2 NUDT11 NUDT12 NUDT18 NUP153 NUP210L NUP54 NUP93 NUTM2A NUTM2F NVL NXF1 NXPE1 OAS1 OAS3 OBSL1 OLFM1 OLFML2B OPLAH OR10J4 OR11G2 OR12D1 OR14A16 OR2A5 OR2A7 OR2B11 OR2T35 OR2T7 OR4C5 OR4Q2 OR4X1 OR52B4 OR52D1 OR7C2 OR8U1 ORAI1 ORC4 OTOR P2RX5 P3H2 P3H3 P4HA2 PABPC3 PADI6 PAN3 PAPSS2 PBOV1 PCDH12 PCDHB9 PCLO PCM1 PCNX4 PCSK9 PDCD6IP PDE11A PDE4DIP PDSS1 PER1 PHETA1 PHGR1 PHLDA1 PID1 PIGN PIGQ PIK3C2B PIK3R6 PKD1L2 PLCD3 PLCL2 PLEKHA2 PLK5 PLPPR5 PNLIPRP2 POC1B POLDIP2 POLI POLR1B POLR2A POMZP3 PPIP5K2 PPP4R2 PPP6R3 PRAMEF11 PRB3 PRICKLE4 PRIM2 PRKAG3 PRKAR1A PRKDC PROSER3 PRPS1L1 PRR36 PRSS1 PRSS3 PRUNE2 PSMD13 PSPH PSTPIP2 PTGES3 PTPN4 PTPRB RAC2 RALGAPA1 RALGAPA2 RAPGEF1 RAPGEF4 RAPGEF5 RAPGEFL1 RBBP6 RBFOX1 RBFOX3 RBIS RBM23 RBM46 RBMXL3 RBPJ RDX REC8 RECQL4 RESP18 REXO1 RFPL3 RHBG RIBC2 RIC8A RIN3 RIOX1 RMDN1 RPL3L RPTN RTKN2 RTTN SACK1G SARM1 SBK3 SCAF8 SCAMP1 SCARF2 SCGN SCN1A SCPEP1 SCRIB SEC23A SEC24B SEC63 SELENOW SEMA3B SEMA3E SENP3 SENP5 SEPTIN12 SEPTIN7 SERF1B SERINC2 SET SEZ6L SGSM1 SH3BP1 SH3KBP1 SH3YL1 SHKBP1 SHPRH SIL1 SIRPA SKA3 SKIC8 SLC14A2 SLC15A2 SLC17A9 SLC19A3 SLC22A1 SLC22A16 SLC25A21 SLC29A4 SLC2A14 SLC37A3 SLC37A4 SLC38A10 SLC41A1 SLC46A1 SLC52A3 SLC6A6 SLC9C1 SLFN12L SLK SMAD5 SMG6 SMG7 SNX6 SON SORBS1 SOX5 SPATA31C1 SPATA6L SPC25 SPDYE21 SPON1 SPPL2B SPTA1 SRA1 SRD5A2 SRRD SRRM3 SRSF8 SSC5D SSTR3 ST6GALNAC1 STAC STAM2 STAT3 STAU2 STK31 STRADA STRADB STRAP SVIL SWT1 SYCP2 SYN2 SYNE3 SYNGR1 SYNM SYNPO2 SYT2 TAF10 TAFA2 TAMM41 TASOR2 TBC1D19 TCEAL6 TCP11 TECTB TENM3 TEX12 TEX13A TFB2M TIE1 TIGD6 TIMM23B TJP2 TJP3 TMC4 TMEM121 TMEM135 TMEM164 TMEM165 TMEM184A TMEM209 TMEM216 TMEM247 TMEM37 TMEM80 TMEM87A TMIE TMPRSS2 TNFRSF12A TNIK TNK1 TNKS TNKS2 TNNT2 TNS1 TPMT TRAK2 TRDN TRIL TRIM33 TRIM49C TRIM52 TRIM64B TRIM64C TRIO TRIOBP TRIP6 TRPM3 TRPS1 TSBP1 TSPAN10 TSPYL1 TTC13 TTC3 TTLL3 TTN TUBA1B TULP3 TUT7 TVP23B UBA2 UBE2O UBXN8 UNC93B1 UQCC6 USP20 USP34 USP36 USP7 VAV2 VEGFC VEPH1 VPS11 VPS8 VSIG10L VSTM2A VTA1 VWF WASHC5 WDR38 WDR64 WDR7 WIPF1 WNK1 WRN WWC1 XAGE3 XKR5 XRN2 YEATS2 ZAN ZBTB33 ZC3H14 ZCCHC3 ZFPM1 ZFYVE19 ZKSCAN3 ZMYND8 ZNF112 ZNF148 ZNF2 ZNF274 ZNF28 ZNF383 ZNF408 ZNF480 ZNF516 ZNF518A ZNF544 ZNF567 ZNF586 ZNF595 ZNF598 ZNF618 ZNF626 ZNF714 ZNF771 ZNF772 ZNF778 ZNF787 ZNF8 ZNF804A ZNF852

Column: iovs-64-15-16_s004.xls-Sheet1-gene
Caption: and the entire raw dataset is available in Supplementary Tables S1, S2, S3, and **S4**  Supplement 4
Genes (21): BCLAF1 CACNA1B CELA1 CYP2D6 FLG IGFN1 KRTAP9-1 LILRB3 MAGEC1 MUC17 MUC19 MUC4 MUC5AC MUC6 OBSCN PCDHA2 PLIN4 SKA3 ZNF2 ZNF512B ZNF676

Column: iovs-64-15-16_s002.xls-Sheet1-gene
Caption: in Figure 4A, and the entire raw dataset is available in Supplementary Tables S1, **S2**  Supplement 2
Genes (435): ACHE ACTN2 ACTRT2 ADAMTS19 ADCK5 ADGRG4 ADRA2B AFAP1L2 AGAP1 AK5 AK9 AKAP12 ALDH3B1 ALLC ALMS1 ALPK2 ANKLE1 ANKRD36C ANLN ANP32E AOAH ARK2N ARMC9 ART5 ASMTL ATF7IP2 ATG9B ATRNL1 AUTS2 B4GALT3 BCO2 BCR BMP6 C12orf56 C14orf180 C17orf100 C17orf107 C19orf33 C21orf58 C2orf81 CABCOCO1 CACNA1B CAMKK2 CASP7 CCDC33 CCDC66 CCDC9 CCNQ CD177 CD248 CDC42EP1 CDCP2 CDK11A CEACAM21 CELA1 CENPV CEP170B CEP89 CFAP251 CHD6 CHI3L1 CHIT1 CHRFAM7A CHRNA3 CHST15 CLCA4 CLTCL1 CNDP1 CNOT1 COBL COL18A1 COL26A1 COL4A6 COPZ2 CPEB2 CPNE1 CPS1 CRYBG2 CTDP1 CTSA CTU2 CWC15 CYFIP2 CYP4B1 DCAF15 DCAF7 DCHS1 DCHS2 DCP1A DCP1B DDHD1 DEFB126 DGKK DHDH DIXDC1 DMKN DMRTB1 DNAJC28 DNHD1 DOK3 DRD4 DRICH1 DUSP16 EBLN2 EI24 EIF2AK3 EIF4G1 EMCN EME1 EMG1 EOMES ERI1 EXO5 FADS6 FAM120B FAM174B FAM20C FAM90A1 FBXO41 FDFT1 FERD3L FLG FMN2 FOXC1 FOXD2 FOXF2 FRMD4A FZD1 GARIN5B GAS2L1 GDPD4 GLIPR1L2 GLT6D1 GNAT3 GNRH2 GOLGA6L2 GOLGA6L6 GOLGA8K GPATCH4 GPHB5 GPR50 GPRIN1 GPRIN2 GPSM1 GPX1 GREB1L GRIA3 GRIFIN GRIN2C GRIN3B GRIP2 GRTP1 HAND2 HAVCR1 HCLS1 HEATR6 HLA-A HLA-B HLA-DRB1 HLA-DRB5 HMCN2 HOMEZ HOXD9 HSH2D HSP90B1 HSPBP1 IGFN1 IGSF3 IL32 IRF2BP2 ITPRID1 JMJD1C KANK3 KCNAB3 KCNG2 KCNJ12 KCNN2 KCP KIF9 KISS1 KIZ KLRF1 KMT2C KRABD3 KRABD5 KRT10 KRT24 KRT4 KRTAP10-1 KRTAP10-10 KRTAP19-6 KRTAP4-8 KRTAP4-9 KRTAP5-1 KRTAP5-5 KRTAP5-7 KRTAP5-8 KRTAP9-9 LCE4A LENG9 LNP1 LOC102723407 LOC102724971 LORICRIN LRRC49 LRRIQ1 LTF LURAP1L MAFA MAGEF1 MAL2 MAML3 MAN2A1 MAP3K1 MAP3K14 MEIOSIN MESP1 MEX3C MICA MMEL1 MMP12 MMP28 MOSMO MPRIP MRPL18 MS4A14 MSH3 MSH6 MUC12 MUC13 MUC19 MUC3A MUC4 MUC5AC MUC6 MYCT1 MYO5B NADK NATD1 NBPF9 NCOR2 NEFH NINL NLRC5 NOTCH4 NOX4 NPIPB11 NPIPB12 NPIPB15 NPIPB2 NPIPB5 NPRL3 NR1H2 NR2E3 NUDT11 NUP54 NUTM2A NUTM2F OAS1 OR11G2 OR12D1 OR13C2 OR14A16 OR2A7 OR2B11 OR2T35 OR2T7 OR4C3 OR4C5 OR4L1 OR4X1 OR52B4 OR52D1 OR5H6 OR5K3 OR5K4 OR5M1 OR6C1 OR7C2 OR8U1 ORAI1 P2RX5 PABPC3 PADI6 PALM2AKAP2 PBOV1 PCDH12 PCDHB10 PCDHB8 PCLO PCSK9 PDE11A PDE4DIP PHETA1 PHLDA1 PIK3C2G PIK3R6 PKD1L2 PKD1L3 PLCD3 PLCL2 PLEKHA2 PLK5 POLDIP2 POLI POLR1B POMZP3 POTEC PPM1E PPP2R1B PPRC1 PRAG1 PRAMEF11 PRDM11 PRICKLE4 PRIM2 PRKDC PROSER3 PRR36 PRSS3 PRUNE2 PTCHD3 PTGES3 PTPRZ1 QRICH2 RBIS RBM12B RBM23 RBMXL3 REC8 RETSAT REXO1 RHBG RIC8A RIN3 RLBP1 RNF212 RPL14 RPTN RRP36 RTTN SACK1G SARM1 SBK3 SCARF2 SDR39U1 SELPLG SEMA3B SENP3 SERINC2 SF3B2 SFT2D3 SIRPA SKA3 SLC22A1 SLC22A31 SLC25A10 SLC38A10 SLC41A3 SLC6A6 SON SPATA31C1 SPDYE21 SPIRE2 SPPL2B SRA1 SRD5A2 SRRD SRRM3 SSC5D SULT1C3 SYN2 SYNE3 SYNGR1 SYNPO2 TAF7L TASOR2 TBX1 TCEAL6 TEK TIGD6 TMC4 TMEM121 TMEM184A TMEM191B TMEM247 TMEM25 TMEM37 TMEM80 TMIE TREH TRIL TRIM52 TRIOBP TSKS TSPAN10 TSPYL1 TTLL3 TUT7 UBXN8 UNC93B1 USP20 USP26 USP36 VCX3B VEGFC VPS11 VSIG10L WDR81 WNK1 WWC1 WWTR1 YEATS2 ZBTB33 ZCCHC3 ZFPM1 ZFYVE19 ZNF133 ZNF2 ZNF211 ZNF408 ZNF480 ZNF512B ZNF544 ZNF579 ZNF595 ZNF598 ZNF626 ZNF682 ZNF714 ZNF717 ZNF772 ZNF778 ZNF787 ZNF804A
